Gene lists read by software from the paper's tables and supplementary files (Rummagene). Names were converted to human gene symbols, whatever the organism studied; row order is not kept.

Genes (26): BMP2, PIK3CA, RHOC, KLF2, MSN, ADAMTS5, GEN1, ACTA2, TLR4, VCAM1, PDGFA, ITGB1, THBD, TEK, CAV1, ANGPT2, ICAM1, SERPINE1, ID1, KLF4, RAP1A, HEG1, SNAI2, CD44, MAP3K3, RHOA
Column: 10456_2025_9985_MOESM10_ESM.xlsx-Tabelle1-Unnamed_0

Paper: PMC12143994
